Paper: PMC12119261
Source: Rummagene, which extracts columns of genes from supplementary tables. Genes are given as human symbols even where the study used another organism, and not in the table's order.

Column: Table1.xlsx-Sheet1-Table_S1
Genes (16): ADRB3, AGRP, CARTPT, CD36, CRH, FABP4, FAS, GAPDH, LPL, NPY, PNPLA2, POMC, SCD, SLC27A1, SOCS3, TRH
